Paper: PMC11773316
Source: Rummagene, which extracts columns of genes from supplementary tables. Genes are given as human symbols even where the study used another organism, and not in the table's order.

Column: ANIE-64-e202416924-s001.pdf-0-S18
Genes (8): RPS25, RPS26, RPS20, RPS19, RPS21, RPS23, RPS27, FAU
